Paper: PMC8435925
Gene lists read by software from the paper's tables and supplementary files (Rummagene). Names were converted to human gene symbols, whatever the organism studied; row order is not kept.

Column: mmc1.docx-0-Gene
Genes (8): YY1, EGR1, NR3C1, FOS, GZMB, MYC, JUN, SP1
